Paper: PMC7528237
Source: Rummagene, which extracts columns of genes from supplementary tables. Genes are given as human symbols even where the study used another organism, and not in the table's order.

Column: 12936_2020_3417_MOESM2_ESM.docx-5-F1
Caption: The survey was conducted in September **2**  Additional file 2: MERA survey tool
Genes (8): F10 F11 F2 F7 ATP5PF F5 F8 F3

Column: 12936_2020_3417_MOESM2_ESM.docx-11-DATA_MANAGEMENT_AND_DATA_USE
Caption: The survey was conducted in September **2**  Additional file 2: MERA survey tool
Genes (20): KRT7 KRT15 KRT32 KRT3 KRT24 KRT5 KRT26 KRT31 KRT19 KRT10 KRT20 KRT1 KRT27 KRT14 KRT9 KRT23 KRT18 KRT25 KRT17 KRT4
